Paper: PMC4947605
Source: Rummagene, which extracts columns of genes from supplementary tables. Genes are given as human symbols even where the study used another organism, and not in the table's order.

Column: AMS-12-24402.nxml--Parameter_pg_ml
Caption: induced by γ-interferon (MIG), TNF-α) were not related to post-exercise changes in FEV1; see **Table II**  Comparison of cytokine concentrations in exhaled breath condensate unadjusted and adjusted for pre-EBC collection FEV1. Associations between cytokine concentrations with positive exercise-induced bronchoconstriction (EIB) adjusted for the effects of: age, gender, presence of atopy, allergic rhinitis, FeNO level and intensity of current anti-asthma therapy. Data are presented with median value (interquartile range) and adjusted odds ratios (OR)UnadjustedIL-4IL-5IL-6IL-8IL-13IL-15IL-16MCP-1MIGTNF-α
Genes (7): IL4 CCL2 IL5 IL13 IL6 IL15 CXCL9
